Paper: PMC6062096
Gene lists read by software from the paper's tables and supplementary files (Rummagene). Names were converted to human gene symbols, whatever the organism studied; row order is not kept.

Column: pone.0201231.s005.docx-0-Unnamed_0
Caption: 15min before thrombin, 5min after thrombin (drop) and 2.45h after thrombin stimulation (recovery)(S1 and **S2**)  Overview of the significant genes identified in the siRNA screen by comparing the recovery level after stimulation by thrombin (1ml/U) and respective baseline values (n = 3).Hits are ranked by False Discovery Rate (FDR).(DOCX)  Click here for additional data file
Genes (26): ARHGDIG, RAPGEF2, CDC42EP5, VILL, RACGAP1, MLC1, CNN1, TIAM2, SPATA13, CHN1, RTKN, ARHGEF26, PAK5, ARHGEF7, PAK6, ARHGAP45, CDC42EP2, DNMBP, STARD13, ARHGEF5, SOS1, TRIO, RHOBTB2, ARPC1B, MYO9B, SYDE1

Column: pone.0201231.s004.docx-0-Unnamed_0
Caption: ON-TARGETplus SMARTpool library (Dharmacon/GE Healthcare, Lafayette, CO) targeting 270 human RhoGTPases and Rho-associated genes (**S1 Table**)  Overview of the significant genes identified in the siRNA screen by comparing the drop in resistance induced by thrombin stimulation (1ml/U) and respective baseline values (n = 3).Hits are ranked by False Discovery Rate (FDR).(DOCX)  Click here for additional data file
Genes (5): FARP1, CDC42, ARPC1B, SRGAP2, RTKN
